Paper: PMC4301001
Gene lists read by software from the paper's tables and supplementary files (Rummagene). Names were converted to human gene symbols, whatever the organism studied; row order is not kept.

Column: fimmu-05-00674.nxml--Gene
Caption: polymorphic and functionally relevant genetic variations have been described for all low-affinity FcγRs (Table **4**)  Functionally relevant genetic variation in FcγRFCGR2AFCGR2BFCGR2B, FCGR2CFCGR2CFCGR3AFCGR3B
Genes (5): FCGR2C, FCGR2B, FCGR3A, FCGR2A, FCGR3B
